Paper: PMC11109008 (part 1 of 3)
Gene lists read by software from the paper's tables and supplementary files (Rummagene). Names were converted to human gene symbols, whatever the organism studied; row order is not kept.

Column: mmc2.xlsx-Table_S1-1-Unnamed_2
Genes (391): ABT1, ACADM, ACAT1, ACTG1, ADAR, AIMP1, AIMP2, ALB, ALYREF, ANXA2, ATAD3A, ATP1A1, ATP5F1A, ATP5F1B, ATP5F1C, ATP5ME, ATP5PO, ATP6V0D1, BCAP31, BCAS2, BMS1, CAD, CAMSAP3, CAND1, CAPZA1, CCT3, CCT4, CCT5, CCT6A, CCT8, CENPV, CFAP20, CHTOP, CLNS1A, CLTC, CNOT1, COPA, COPB1, COPB2, COPG1, COX6C, CRKL, CSE1L, CYB5R3, CYC1, DCD, DDB1, DDOST, DDX17, DDX21, DDX3X, DDX41, DDX5, DDX50, DHX15, DHX30, DHX36, DHX9, DNAJA1, DNAJA3, DNAJC7, DPM1, DSG1, DSP, DYNC1H1, EBNA1BP2, EEF1D, EEF1G, EEF2, EFTUD2, EIF2S1, EIF3I, EIF4A3, ELAVL1, EMC2, EMD, ENO1, EPRS1, EXOSC4, EXOSC6, EXOSC7, EXOSC8, FAM120A, FASN, FAU, FBL, FLG2, FLNA, FMR1, FXR1, FXR2, GAPDH, GCN1, GLYR1, GNL3, GTF3C1, GTF3C3, GTF3C5, H1-10, H1-3, H2AC7, H2BC5, H4C1, HACD3, HAX1, HNRNPA0, HNRNPA1, HNRNPA2B1, HNRNPA3, HNRNPAB, HNRNPC, HNRNPD, HNRNPDL, HNRNPF, HNRNPH1, HNRNPK, HNRNPL, HNRNPM, HNRNPR, HNRNPU, HP1BP3, HRNR, HSD17B10, HSDL2, HSP90AB1, HSPA1A, HSPA5, HSPA8, HSPA9, HSPD1, HSPH1, IARS1, IGF2BP1, IKBIP, ILF2, ILF3, IMMT, IQGAP1, JUP, KCTD2, KCTD5, KHDRBS1, KHSRP, KIF11, KIF5B, KPLCE, KPNB1, KPRP, LARP1, LBR, LDHA, LDHB, LONP1, LRPPRC, LRRC59, LYAR, MAP1B, MARCKSL1, MATR3, MCM3, MCM5, MCM7, MIF, MOV10, MRPL11, MRPS22, MT-CO2, MT-ND5, MTCH2, MTDH, MTHFD1L, MTHFD2, MTREX, MYBBP1A, MYH10, NDUFA9, NDUFB4, NDUFS1, NDUFS3, NIPSNAP1, NKRF, NOC4L, NOM1, NOP2, NOP58, NPEPPS, NPM1, NSDHL, NSUN2, NTPCR, NUCLEOLIN, OAT, OCIAD1, PABPC1, PABPC4, PARP1, PAXBP1, PCBP1, PCBP2, PCNA, PDCD11, PGAM5, PGRMC1, PHB1, PHB2, PHGDH, PKM, POLD1, POLDIP3, POLR1C, POLRMT, PPIA, PPM1B, PPP1CA, PPP2R1A, PRDX1, PRDX2, PRKDC, PRMT5, PRPF31, PRPF8, PRPS1, PRPSAP1, PSMC1, PSMD1, PSMD2, PSMD7, PTBP1, PTDSS1, PUF60, PURA, PURB, PYCR2, PYCR3, QPRT, RAB1A, RAB7A, RALY, RANBP1, RAP1B, RBM10, RBM39, RBM4, RBMX, RCL1, RFC1, RFC3, RFC4, RFC5, RIF1, RPL10, RPL10A, RPL11, RPL12, RPL13, RPL13A, RPL14, RPL15, RPL17, RPL18, RPL18A, RPL19, RPL21, RPL22, RPL23, RPL23A, RPL24, RPL26, RPL27, RPL27A, RPL28, RPL29, RPL3, RPL30, RPL31, RPL32, RPL34, RPL35, RPL35A, RPL36, RPL37A, RPL38, RPL4, RPL5, RPL6, RPL7, RPL7A, RPL8, RPL9, RPLP0, RPLP2, RPN1, RPN2, RPP38, RPS10, RPS11, RPS13, RPS14, RPS15, RPS15A, RPS16, RPS17, RPS18, RPS19, RPS2, RPS20, RPS23, RPS24, RPS25, RPS26, RPS27, RPS27A, RPS29, RPS3, RPS3A, RPS4X, RPS5, RPS6, RPS7, RPS8, RPS9, RSL1D1, SAR1A, SART1, SCAMP2, SDHB, SEC61A1, SERBP1, SF3B1, SF3B3, SFXN1, SLC25A10, SLC25A3, SLC25A5, SLC25A6, SLC3A2, SMCHD1, SMN1, SNRNP200, SPIN1, SRPK1, SRRM2, SRSF1, SRSF10, SRSF2, SRSF3, SRSF5, SRSF6, SRSF7, STOML2, STRAP, SYNCRIP, TAB1, TARDBP, TBL3, TCP1, TFIP11, TFRC, THOC3, THRAP3, TIMM44, TIMM50, TMED10, TMEM33, TMEM43, TOP2A, TOP2B, TRA2A, TRA2B, TRAP1, TRIM21, TUBA1B, TUBB, TUFM, TXNDC12, U2AF1, U2AF2, UPF1, UQCRC1, UQCRC2, VDAC1, VDAC2, WDR5, WDR77, XPO1, XRCC6, XRN2, YBX1, YWHAQ, ZC3HAV1, ZNF768

Column: mmc2.xlsx-Table_S1-2-Unnamed_2
Genes (458): AASDHPPT, ABCB7, ABCD3, ABCE1, ACADM, ACAT1, ACIN1, ACTG1, ACTR1A, AFG2B, AIFM1, AIMP2, ALB, ANKRD28, AP2A1, AP2B1, ARF1, ARHGEF2, ATAD3A, ATP1A1, ATP5F1A, ATP5F1C, ATP5ME, ATP5MG, ATP5PD, ATP5PO, BCLAF1, BMS1, BRIX1, CAD, CAMSAP3, CAND1, CAPRIN1, CCAR2, CCT3, CCT5, CCT6A, CCT8, CDC5L, CDK1, CENPV, CFAP20, CHTOP, CISD2, CKAP4, CLTC, CMAS, CNOT1, CNP, COPA, COPB1, COPB2, COPG1, COX5A, COX6C, CSE1L, DAP3, DCD, DDB1, DDOST, DDX1, DDX17, DDX21, DDX27, DDX3X, DDX41, DDX46, DDX5, DDX50, DDX52, DHCR7, DHX15, DHX30, DHX36, DHX9, DKC1, DNAJA1, DNAJC10, DNAJC7, DNM2, DPM1, DRG1, DSP, DYNC1H1, EBNA1BP2, EEF1D, EEF1G, EEF2, EFTUD2, EIF2S1, EIF3D, EIF3I, EIF3L, EIF4A1, EIF4A3, EIF4B, ELAVL1, EMC1, EMD, ENO1, EPRS1, EXOSC1, EXOSC10, EXOSC2, EXOSC6, EXOSC9, FAM120A, FASN, FAU, FBL, FLG2, FLNA, FMR1, FXR1, FXR2, GANAB, GAPDH, GCN1, GLYR1, GNL3, GTF3C1, GTF3C2, GTF3C3, GTF3C4, GTF3C5, GTPBP4, H1-10, H1-3, H2BC5, H4C1, HADHA, HERC5, HNRNPA1, HNRNPA2B1, HNRNPA3, HNRNPAB, HNRNPC, HNRNPF, HNRNPK, HNRNPL, HNRNPM, HNRNPR, HNRNPU, HNRNPUL2, HRNR, HSD17B10, HSDL2, HSP90AB1, HSPA1A, HSPA5, HSPA8, HSPA9, HSPD1, HSPH1, IGF2BP1, IGF2BP2, IGF2BP3, IKBIP, ILF2, ILF3, IMMT, IPO4, IPO5, IPO7, IPO8, JAK1, JUP, KCTD2, KCTD5, KHDRBS1, KHSRP, KIF11, KIF2A, KIF5B, KPNB1, KPRP, LARP1, LBR, LDHA, LONP1, LRPPRC, LUC7L2, LYAR, MAGED2, MAP3K7, MARCKSL1, MATR3, MCM3, MCM5, MCM7, MIF, MLEC, MMS19, MOGS, MOV10, MRPL11, MRPS23, MRPS28, MRTO4, MT-CO2, MTCH2, MTDH, MTFP1, MTHFD1, MTHFD1L, MTHFD2, MTREX, MYBBP1A, MYH10, NAT10, NDUFB10, NDUFB4, NDUFS1, NDUFS3, NDUFS7, NIPSNAP1, NKRF, NNT, NOC4L, NOP14, NOP2, NOP56, NOP58, NPEPPS, NPM1, NRAS, NSF, NSUN2, NTPCR, NUCLEOLIN, NUMA1, OAT, OBI1, OXA1L, PABPC1, PABPC4, PAICS, PARP1, PAXBP1, PCBP1, PCBP2, PCNA, PFKP, PGAM5, PGRMC1, PHB1, PHB2, PHGDH, PIGS, PKM, POLR1C, PPM1B, PPP2R1A, PRDX1, PRDX2, PRKDC, PRMT5, PRPF31, PRPF40A, PRPF8, PSMB6, PSMC1, PSMC2, PSMC3, PSMC5, PSMC6, PSMD1, PSMD11, PSMD2, PSMD3, PSMD7, PSME3, PTBP1, PTS, PUF60, PURA, PURB, PWP2, PYCR3, QPRT, RAB10, RAB13, RAB1A, RAB2A, RAB7A, RALY, RANBP1, RANGAP1, RAP1B, RARS1, RBM10, RBM25, RBM28, RBM39, RBM4, RBMX, RFC3, RFC4, RFC5, RHOA, RIOK1, RPA1, RPL10, RPL10A, RPL11, RPL12, RPL13, RPL13A, RPL14, RPL15, RPL17, RPL18, RPL18A, RPL21, RPL22, RPL23, RPL23A, RPL24, RPL26, RPL27, RPL27A, RPL28, RPL29, RPL3, RPL30, RPL31, RPL32, RPL34, RPL35, RPL35A, RPL36, RPL37A, RPL38, RPL4, RPL5, RPL6, RPL7, RPL7A, RPL8, RPL9, RPLP0, RPN1, RPN2, RPS10, RPS11, RPS13, RPS14, RPS15, RPS15A, RPS16, RPS17, RPS18, RPS19, RPS2, RPS20, RPS23, RPS24, RPS25, RPS26, RPS27, RPS27A, RPS29, RPS3, RPS3A, RPS4X, RPS5, RPS6, RPS7, RPS8, RPS9, RPSA, RRP1B, RSL1D1, SAR1A, SART1, SCAMP3, SCYL2, SERBP1, SERPINH1, SF3A1, SF3B1, SF3B3, SF3B6, SFXN1, SLC25A1, SLC25A10, SLC25A11, SLC25A13, SLC25A3, SLC25A5, SLC25A6, SLC27A4, SLC3A2, SMCHD1, SNRNP200, SNRPE, SNW1, SPCS2, SPCS3, SPIN1, SRPK1, SRPRB, SRRM2, SRSF1, SRSF2, SRSF3, SRSF5, SRSF6, SSRP1, STOML2, STRAP, SYNCRIP, TAB1, TARDBP, TBL2, TBL3, TCP1, TFIP11, TFRC, THRAP3, TIMM23, TIMM44, TIMM50, TMED10, TMED9, TMEM109, TMEM33, TNPO1, TOMM22, TOMM40, TOP1, TOP2A, TOP2B, TRA2A, TRAP1, TRIM21, TUBA1B, TUBB, TUFM, TXNDC12, U2AF2, U2SURP, UQCRC1, UQCRC2, UTP18, VAMP7, VDAC1, VDAC2, WDR36, WDR77, XPO1, XRCC5, XRCC6, XRN2, YBX1, YTHDF2, ZC3H18, ZC3HAV1

Column: mmc2.xlsx-Table_S1-3-Unnamed_2
Genes (441): AASDHPPT, ABCB7, ABCD3, ABCE1, ACADM, ACAT1, ACIN1, ACTG1, AIFM1, AIMP2, ALB, ANKRD28, ANXA2, AP2A1, AP2B1, ARF1, ARHGEF2, ATAD3A, ATP1A1, ATP5F1A, ATP5F1B, ATP5F1C, ATP5ME, ATP5PO, BCAP31, BCAS2, BMS1, CAD, CAMSAP3, CAND1, CAPRIN1, CCAR2, CCT3, CCT4, CCT5, CCT6A, CCT8, CDC5L, CDK1, CENPV, CFAP20, CHTOP, CKAP4, CLTC, CNOT1, COPA, COPB1, COPB2, COPG1, COX6C, CSE1L, CYB5R3, DAP3, DCD, DDB1, DDOST, DDX17, DDX21, DDX27, DDX3X, DDX41, DDX46, DDX5, DDX52, DHCR7, DHX15, DHX30, DHX36, DHX9, DNAJA1, DNAJC7, DNM2, DPM1, DSG1, DSP, DYNC1H1, EBNA1BP2, EEF1D, EEF1G, EEF2, EFTUD2, EIF2S1, EIF3D, EIF3I, EIF3L, EIF4A3, EIF4B, ELAVL1, EMC1, EMC2, EMD, ENO1, EPRS1, EXOSC10, EXOSC2, EXOSC4, EXOSC6, EXOSC8, EXOSC9, FAM120A, FASN, FAU, FBL, FLG2, FLNA, FMR1, FXR1, FXR2, GANAB, GAPDH, GCN1, GLYR1, GNL3, GPATCH4, GTF3C1, GTF3C2, GTF3C3, GTF3C5, H1-10, H1-3, H2AC7, H2BC5, H4C1, HAX1, HERC5, HNRNPA0, HNRNPA1, HNRNPA2B1, HNRNPA3, HNRNPAB, HNRNPC, HNRNPF, HNRNPH1, HNRNPK, HNRNPL, HNRNPM, HNRNPR, HNRNPU, HNRNPUL2, HP1BP3, HRNR, HSD17B10, HSDL2, HSP90AB1, HSPA1A, HSPA5, HSPA8, HSPA9, HSPD1, HSPH1, IARS1, IGF2BP1, IGF2BP2, IGF2BP3, IKBIP, ILF2, ILF3, IPO4, IPO5, IPO7, IPO8, IQGAP1, JAK1, JUP, KCTD2, KCTD5, KHDRBS1, KHSRP, KIF11, KIF2A, KIF5B, KPLCE, KPNA2, KPNB1, KPRP, LARP1, LBR, LDHA, LDHB, LONP1, LRPPRC, LRRC59, LUC7L2, LYAR, MAP1B, MARCKSL1, MATR3, MCM3, MCM5, MCM7, MFAP1, MIF, MLEC, MOV10, MRPL11, MRPS28, MRTO4, MT-CO2, MTCH2, MTDH, MTFP1, MTHFD1, MTHFD1L, MTHFD2, MTREX, MYBBP1A, MYH10, NAT10, NDUFA9, NDUFB4, NDUFS1, NDUFS3, NDUFS7, NIPSNAP1, NKRF, NNT, NOC4L, NOP14, NOP2, NOP56, NOP58, NPEPPS, NPM1, NSUN2, NTPCR, NUCLEOLIN, OAT, OBI1, PABPC1, PABPC4, PARP1, PAXBP1, PCBP1, PCBP2, PCNA, PDCD11, PDIA6, PGAM5, PGRMC1, PHB1, PHB2, PHGDH, PIGS, PKM, POLD1, POLDIP3, POLR1C, POLRMT, PPIA, PPM1B, PPP2R1A, PRDX1, PRDX2, PRKDC, PRMT5, PRPF31, PRPF8, PRPS1, PSMC1, PSMC5, PSMD1, PSMD2, PSMD3, PSMD7, PSME3, PTBP1, PUF60, PURB, PWP2, PYCR2, PYCR3, QPRT, RAB1A, RAB7A, RALY, RANBP1, RANGAP1, RAP1B, RARS1, RBM10, RBM25, RBM28, RBM39, RBM4, RBMX, RFC1, RFC3, RFC4, RFC5, RIF1, RPA1, RPL10, RPL10A, RPL11, RPL12, RPL13, RPL13A, RPL14, RPL15, RPL17, RPL18, RPL18A, RPL21, RPL22, RPL23, RPL23A, RPL24, RPL26, RPL27, RPL27A, RPL28, RPL29, RPL3, RPL30, RPL31, RPL32, RPL34, RPL35, RPL35A, RPL36, RPL37A, RPL38, RPL4, RPL5, RPL6, RPL7, RPL7A, RPL8, RPL9, RPLP0, RPLP2, RPN1, RPN2, RPS10, RPS11, RPS13, RPS14, RPS15, RPS15A, RPS16, RPS17, RPS18, RPS19, RPS2, RPS20, RPS23, RPS24, RPS25, RPS26, RPS27, RPS27A, RPS29, RPS3, RPS3A, RPS4X, RPS5, RPS6, RPS7, RPS8, RPS9, RRP1B, RSL1D1, SAR1A, SART1, SCYL2, SDHB, SERBP1, SF3A1, SF3B1, SF3B3, SFXN1, SLC25A1, SLC25A10, SLC25A11, SLC25A13, SLC25A3, SLC25A5, SLC25A6, SLC27A4, SLC3A2, SMCHD1, SNRNP200, SNW1, SPIN1, SRPK1, SRPRB, SRRM2, SRSF1, SRSF10, SRSF2, SRSF3, SRSF5, SRSF6, SRSF7, SSR4, STOML2, STRAP, SYNCRIP, TAB1, TARDBP, TCP1, TFIP11, TFRC, THRAP3, TIMM44, TIMM50, TMED10, TMEM109, TMEM33, TNPO1, TOMM22, TOP1, TOP2A, TOP2B, TRA2A, TRAP1, TRIM21, TUBA1B, TUBB, TUFM, TXNDC12, U2AF1, U2AF2, U2SURP, UPF1, UQCRC1, UQCRC2, UTP18, VDAC1, VDAC2, WDR36, WDR6, WDR77, XPO1, XRCC6, XRN2, YBX1, YTHDF2, YWHAQ, ZC3HAV1, ZNF768

Column: mmc2.xlsx-Table_S1-4-Unnamed_2
Genes (409): ABT1, ACADM, ACAT1, ACIN1, ACTG1, ACTR1A, ADAR, AFG2B, AIMP1, AIMP2, ALB, ALYREF, ATAD3A, ATP5F1A, ATP5F1B, ATP5ME, ATP5MG, ATP5PD, ATP5PO, ATP6V0D1, BRIX1, CAD, CAMSAP3, CAND1, CAPZA1, CCT3, CCT5, CCT6A, CCT8, CENPV, CFAP20, CHTOP, CISD2, CLNS1A, CLTC, CMAS, CNOT1, CNP, COPA, COPB1, COPB2, COPG1, COX5A, COX6C, CRKL, CSE1L, CYC1, DDB1, DDOST, DDX1, DDX17, DDX21, DDX3X, DDX41, DDX46, DDX5, DDX50, DHX15, DHX30, DHX36, DHX9, DKC1, DNAJA1, DNAJA3, DNAJC10, DNAJC7, DPM1, DRG1, DSP, DYNC1H1, EBNA1BP2, EEF1D, EEF1G, EEF2, EFTUD2, EIF2S1, EIF3E, EIF3I, EIF4A1, EIF4A3, EIF4B, ELAVL1, EMD, ENO1, EPRS1, EXOSC1, EXOSC6, EXOSC7, FAM120A, FASN, FAU, FBL, FLG2, FLNA, FMR1, FXR2, GAPDH, GCN1, GLYR1, GNL3, GTF3C3, GTF3C5, GTPBP4, H1-10, H1-3, H2BC5, H4C1, HACD3, HADHA, HNRNPA0, HNRNPA1, HNRNPA2B1, HNRNPA3, HNRNPAB, HNRNPC, HNRNPD, HNRNPDL, HNRNPF, HNRNPH1, HNRNPK, HNRNPL, HNRNPM, HNRNPR, HNRNPU, HRNR, HSD17B10, HSDL2, HSP90AB1, HSPA1A, HSPA5, HSPA8, HSPA9, HSPD1, HSPH1, IGF2BP1, IKBIP, ILF2, ILF3, IMMT, IPO7, JUP, KCTD2, KCTD5, KHDRBS1, KHSRP, KIF11, KIF5B, KPNB1, KPRP, LARP1, LBR, LDHA, LONP1, LRPPRC, LUC7L2, LYAR, MAGED2, MAP3K7, MARCKSL1, MATR3, MCM3, MCM5, MCM7, MIF, MOGS, MOV10, MRPL11, MRPS22, MRPS23, MT-CO2, MT-ND5, MTDH, MTHFD1L, MTHFD2, MTREX, MYBBP1A, MYH10, NDUFB10, NDUFB4, NDUFS1, NDUFS3, NIPSNAP1, NKRF, NOC4L, NOM1, NOP2, NOP58, NPEPPS, NPM1, NRAS, NSDHL, NSF, NSUN2, NTPCR, NUCLEOLIN, NUMA1, OAT, OCIAD1, PABPC1, PABPC4, PAICS, PARP1, PAXBP1, PCBP1, PCBP2, PCNA, PDHB, PFKP, PHB1, PHB2, PHGDH, PKM, POLR1C, POR, PPM1B, PPP1CA, PPP2R1A, PRDX1, PRDX2, PRKDC, PRMT5, PRPF31, PRPF8, PRPSAP1, PSMB6, PSMC1, PSMC2, PSMC3, PSMC5, PSMC6, PSMD1, PSMD11, PSMD2, PSMD7, PTBP1, PTDSS1, PTS, PUF60, PURA, PURB, PYCR3, QPRT, RAB10, RAB13, RAB1A, RAB2A, RAB7A, RALY, RANBP1, RAP1B, RBM10, RBM39, RBM4, RBMX, RCL1, RFC3, RFC4, RFC5, RHOA, RIOK1, RPL10, RPL10A, RPL11, RPL12, RPL13, RPL13A, RPL14, RPL15, RPL17, RPL18, RPL18A, RPL19, RPL21, RPL22, RPL23, RPL23A, RPL24, RPL26, RPL27, RPL27A, RPL28, RPL29, RPL3, RPL30, RPL31, RPL32, RPL34, RPL35, RPL35A, RPL36, RPL37A, RPL38, RPL4, RPL5, RPL6, RPL7, RPL7A, RPL8, RPL9, RPLP0, RPN2, RPP38, RPS10, RPS11, RPS13, RPS14, RPS15, RPS15A, RPS16, RPS17, RPS18, RPS19, RPS2, RPS20, RPS23, RPS24, RPS25, RPS26, RPS27, RPS27A, RPS29, RPS3, RPS3A, RPS4X, RPS5, RPS6, RPS7, RPS8, RPS9, RPSA, RSL1D1, SAR1A, SART1, SCAMP2, SCAMP3, SEC61A1, SERBP1, SERPINH1, SF3B1, SF3B3, SF3B6, SFXN1, SLC25A10, SLC25A13, SLC25A3, SLC25A5, SLC25A6, SLC3A2, SMCHD1, SMN1, SNRNP200, SNRPE, SPCS2, SPCS3, SPIN1, SRPK1, SRRM2, SRSF1, SRSF2, SRSF3, SRSF5, SRSF6, SSRP1, STOML2, STRAP, SYNCRIP, TAB1, TARDBP, TBL2, TBL3, TCP1, TFIP11, TFRC, THOC3, THRAP3, TIMM23, TIMM44, TIMM50, TMED10, TMED9, TMEM33, TMEM43, TOMM40, TOP2A, TRA2A, TRA2B, TRAP1, TRIM21, TUBA1B, TUBB, TUFM, TXNDC12, U2AF1, U2AF2, U2SURP, UQCRC1, UQCRC2, VAMP7, VDAC1, VDAC2, WDR5, WDR77, XPO1, XRCC5, XRCC6, XRN2, YBX1, ZC3H18, ZC3HAV1

Column: mmc2.xlsx-Table_S1-5-Unnamed_2
Genes (700): AASDHPPT, ABCB7, ABCD3, ACAD9, ACADM, ACSL3, ACTG1, ACTR1A, ADRM1, AGK, AHCY, AHSA1, AIFM1, AIMP2, ALB, ALDH5A1, ALG5, ALYREF, ANKRD28, ANXA2, AP2A1, AP2B1, AP3D1, APMAP, ARCN1, ARF1, ARF4, ARF5, ARL1, ARL6IP1, ARL8B, ATAD3A, ATP1A1, ATP2A2, ATP5F1A, ATP5F1B, ATP5F1C, ATP5MF, ATP5MG, ATP5PB, ATP5PD, ATP5PO, ATP6V1A, BAG6, BAX, BCAP31, BRIX1, BSG, BUB3, BYSL, C1QBP, C8orf33, CAD, CAND1, CANX, CAPZB, CBR1, CCDC47, CCDC88A, CCT2, CCT3, CCT4, CCT5, CCT6A, CCT7, CCT8, CDK1, CDK5, CFAP20, CFL1, CHCHD3, CHD4, CHLSN, CHTOP, CISD2, CKAP4, CLCC1, CLTC, CMBL, CMTM6, CNOT1, CNOT9, CNP, COA3, COPA, COPB1, COPB2, COPE, COPG1, COX4I1, COX5A, COXFA4, CSE1L, CTPS1, CYB5B, CYB5R1, CYB5R3, CYC1, DAD1, DARS1, DCAKD, DCD, DDB1, DDOST, DDX1, DDX17, DDX21, DDX3X, DDX41, DDX5, DDX50, DHCR24, DHCR7, DHRS7B, DHX15, DHX30, DHX36, DHX57, DHX9, DICER1, DIMT1, DKC1, DLAT, DNAAF5, DNAJA1, DNAJB1, DNAJC10, DNAJC7, DNAJC9, DPM1, DRAP1, DSG1, DSP, DYNC1H1, DYNC1I2, DYNC2H1, E2F7, EEF1D, EEF1E1, EEF1G, EEF2, EFTUD2, EHD4, EIF1AX, EIF2S1, EIF3A, EIF3D, EIF3E, EIF3I, EIF3L, EIF4A1, EIF4A3, EIF5, ELAVL1, ELMOD2, ELP1, EMC2, EMC3, EMC7, EMD, EPHX1, EPRS1, ERLIN2, EXOSC1, EXOSC10, EXOSC6, EXOSC8, EXOSC9, FAF2, FAM120A, FASN, FBL, FBXO31, FLG, FLG2, FLNA, FUS, FXR1, GAPDH, GCN1, GEMIN4, GEMIN8, GHITM, GLMN, GLYR1, GNB1, GNL3, GOLGA4, GPX8, GRWD1, GSTP1, GTF3C1, GTF3C2, GTF3C3, GTF3C4, GTF3C5, GTPBP4, H1-10, H1-3, H2AC7, H2BC11, H2BC5, H3-3A, H4C1, HADHA, HAT1, HAX1, HDAC1, HEATR3, HLA-A, HNRNPA0, HNRNPA1, HNRNPA2B1, HNRNPA3, HNRNPAB, HNRNPC, HNRNPD, HNRNPF, HNRNPH1, HNRNPK, HNRNPL, HNRNPM, HNRNPR, HNRNPU, HRNR, HSD17B10, HSD17B11, HSD17B12, HSD17B7, HSP90AA1, HSP90AB1, HSP90B1, HSPA1A, HSPA5, HSPA8, HSPA9, HSPD1, HSPH1, IARS1, IGF2BP1, IGF2BP3, IKBIP, ILF2, ILF3, IMMT, IMPDH2, IPO4, IPO5, IPO7, IPO8, IPO9, IQGAP1, IRS4, JAK1, JUP, KARS1, KCTD17, KCTD2, KCTD5, KDELR1, KHDRBS1, KIF11, KIF5B, KPLCE, KPNA2, KPNB1, KPRP, KTN1, LAMP2, LARP1, LBR, LDHA, LDHB, LETM1, LRPPRC, LRRC59, LUC7L2, LUC7L3, LYAR, MAGED2, MAGT1, MAP1B, MAP3K7, MARCKSL1, MAT2A, MATR3, MCM3, MCM4, MCM5, MCM7, MDN1, MGST3, MOB2, MOV10, MPC2, MRPL11, MRPL12, MRPL13, MRPL19, MRPL22, MRPS16, MRPS2, MRPS22, MRPS23, MRPS27, MRPS34, MRTO4, MT-CO2, MTA2, MTCH2, MTDH, MTHFD1, MTHFD1L, MTREX, MYBBP1A, MYH10, MYH14, MYH9, MYL12A, MYL6, NACA, NAP1L1, NAPA, NCAPD2, NCAPG, NCBP1, NCDN, NDUFA13, NDUFA9, NDUFAF2, NDUFAF4, NDUFB10, NDUFB9, NDUFS1, NDUFS2, NDUFS3, NDUFS8, NELFB, NHP2, NIP7, NME1, NNT, NOC4L, NOMO1, NOP14, NOP16, NOP2, NOP56, NPEPPS, NPM1, NRAS, NSF, NSUN2, NTPCR, NUCLEOLIN, NUMA1, NUP188, NUP205, NUP93, OAT, OBI1, ODR4, PABPC1, PABPC4, PAICS, PAM16, PAXBP1, PCBP1, PCBP2, PCNA, PDCD6, PDHB, PDIA6, PDXDC1, PES1, PFKFB3, PFKL, PFKP, PGAM5, PGRMC1, PGRMC2, PHB1, PHB2, PHGDH, PKM, PLG, PNN, POLD1, POLR2H, POLR3A, POR, PPIB, PPIG, PPM1B, PPP2R1A, PPP6C, PRDX1, PRDX2, PRDX6, PRKDC, PRMT1, PRMT5, PRPF19, PRPF31, PRPF8, PRPS1, PRPSAP2, PRXL2A, PSMA4, PSMA5, PSMB5, PSMB6, PSMC1, PSMC2, PSMC3, PSMC4, PSMC5, PSMC6, PSMD1, PSMD11, PSMD12, PSMD13, PSMD2, PSMD3, PSMD4, PSMD6, PSMD8, PSME1, PSME3, PTBP1, PTGES2, PTS, PUF60, PURA, PYCR3, QPCTL, QPRT, RAB10, RAB11B, RAB13, RAB18, RAB1A, RAB1B, RAB2A, RAB3GAP2, RAB5C, RAB6A, RAB7A, RAB8A, RAB8B, RAC3, RACK1, RANBP1, RANGAP1, RAP1B, RARS1, RARS2, RBBP4, RBM10, RBM14, RBM25, RBM28, RBM39, RBMX, RCC2, RDH11, RER1, RFC1, RHOA, RIOK1, RPA1, RPF2, RPL10, RPL10A, RPL11, RPL12, RPL13, RPL13A, RPL14, RPL15, RPL17, RPL18, RPL18A, RPL19, RPL21, RPL22, RPL22L1, RPL23, RPL23A, RPL24, RPL26, RPL27, RPL27A, RPL28, RPL29, RPL3, RPL30, RPL31, RPL32, RPL34, RPL35, RPL35A, RPL36, RPL37A, RPL38, RPL4, RPL5, RPL6, RPL7, RPL7A, RPL8, RPL9, RPLP0, RPLP2, RPN1, RPN2, RPS10, RPS11, RPS13, RPS14, RPS15, RPS15A, RPS16, RPS17, RPS18, RPS19, RPS2, RPS20, RPS23, RPS24, RPS25, RPS26, RPS27, RPS27A, RPS29, RPS3, RPS3A, RPS4X, RPS5, RPS6, RPS7, RPS8, RPS9, RPSA, RSL1D1, RTN3, RTRAF, RUVBL1, SACM1L, SAR1A, SCAMP3, SCFD1, SCYL2, SDHB, SEC11A, SEC22B, SEC61A1, SERPINH1, SF3B1, SF3B2, SF3B3, SF3B6, SFXN1, SKP1, SLC16A1, SLC1A5, SLC25A1, SLC25A10, SLC25A11, SLC25A13, SLC25A17, SLC25A22, SLC25A24, SLC25A3, SLC25A4, SLC25A5, SLC25A6, SLC27A4, SLC3A2, SMC2, SMC4, SMCHD1, SMN1, SNRNP200, SNRPA, SNRPA1, SNRPD1, SNRPD2, SNRPD3, SNRPE, SNRPF, SPCS2, SPCS3, SPIN1, SPINDOC, SPRR1A, SRM, SRP14, SRP68, SRP72, SRPRA, SRPRB, SRRM2, SRSF1, SRSF2, SRSF3, SRSF5, SRSF6, SRSF7, SRSF9, SSB, SSR1, SSR4, STK38, STOML2, STT3A, STX4, SUB1, SUN2, SURF4, SYNCRIP, SYNE1, SYNE2, SYNGR1, TAB1, TARBP1, TARDBP, TCP1, TECR, TFIP11, TFRC, THEM6, THOC2, TIMM23, TIMM44, TIMM50, TIMMDC1, TKFC, TMED10, TMED2, TMED7, TMED9, TMEM109, TMEM126A, TMEM177, TMEM205, TMEM33, TMX1, TNPO1, TOMM20, TOMM22, TOMM40, TOMM70, TOP2A, TOP2B, TRA2A, TRAP1, TRIM21, TRIM28, TRMT10C, TRPC4, TTC28, TUBA1B, TUBB, TUBB4A, TUBB4B, TUFM, TXN, TXNDC12, U2AF1, U2AF2, U2SURP, UBR5, UCK2, UPF1, UQCRC1, UQCRC2, USP9X, UTP18, VAMP7, VAPA, VAPB, VAT1, VDAC1, VDAC2, VDAC3, WDR3, WDR77, XPO1, XPOT, XRCC5, XRCC6, YBX1, YTHDC2, YTHDF2, YWHAE, YWHAQ, YWHAZ, ZC3HAV1, ZMPSTE24

Column: mmc2.xlsx-Table_S1-6-Unnamed_2
Genes (650): AAR2, AASDHPPT, ABCB7, ABCD3, ACAD9, ACADM, ACSL3, ACTG1, ACTR1A, ADRM1, AGK, AGPS, AHSA1, AIFM1, AIMP2, ALB, ALDH1B1, ALDH5A1, ANXA2, AP2A1, AP2B1, AP3B1, AP3S1, APMAP, APOBEC3C, ARCN1, ARF1, ARF4, ARG1, ARL1, ARL6IP1, ARL8B, ATAD3A, ATP1B3, ATP5F1A, ATP5F1B, ATP5F1C, ATP5ME, ATP5MF, ATP5MG, ATP5MK, ATP5PB, ATP5PD, ATP5PO, ATP6V0D1, ATP6V1A, ATXN10, BAX, BCAP31, BCLAF1, BRIX1, BSG, BYSL, CAND1, CANX, CAPZB, CBR1, CCDC47, CCT2, CCT3, CCT4, CCT5, CCT6A, CCT7, CCT8, CD81, CDC42, CDC45, CDIPT, CDK1, CDK5, CFAP20, CFL1, CHCHD3, CHLSN, CHTOP, CISD2, CKAP4, CLCC1, CLNS1A, CLTC, CMBL, CMTM6, CNOT9, CNP, COA3, COPB1, COPB2, COPG1, COX4I1, COX5A, COXFA4, CPSF2, CPT2, CSE1L, CTPS1, CYB5B, CYB5R1, CYB5R3, CYC1, DAD1, DARS1, DCAKD, DCD, DDB1, DDOST, DDRGK1, DDX17, DDX21, DDX3X, DDX41, DDX5, DDX50, DERL1, DHCR24, DHCR7, DHRS7B, DHX15, DHX36, DHX9, DIMT1, DKC1, DLAT, DNAAF5, DNAJA1, DNAJB1, DNAJC10, DNAJC11, DNAJC7, DNAJC9, DPM1, DRG1, DSC1, DSG1, DSP, DYNC1I2, EEF1B2, EEF1D, EEF1G, EFTUD2, EI24, EIF1AX, EIF2S1, EIF3D, EIF3E, EIF3I, EIF3K, EIF3L, EIF4A1, EIF4A3, EIF4B, EIF5, ELAVL1, EMC3, EMC6, EMC7, EMD, EPHX1, ERLIN2, ETFDH, EXOSC1, EXOSC2, EXOSC4, EXOSC6, EXOSC8, EXOSC9, FBL, FBXO31, FLG2, FXR1, GAPDH, GART, GHITM, GLYR1, GNB1, GNL3, GNPAT, GPATCH4, GSTP1, GTF3C3, GTF3C5, GTPBP1, GTPBP4, H1-10, H1-3, H2AC7, H2BC11, H2BC5, H3-3A, H4C1, HACD2, HADHA, HADHB, HAT1, HDAC1, HLA-A, HNRNPA0, HNRNPA1, HNRNPA2B1, HNRNPAB, HNRNPC, HNRNPD, HNRNPF, HNRNPH1, HNRNPH2, HNRNPK, HNRNPL, HNRNPM, HNRNPR, HNRNPU, HPRT1, HRNR, HSD17B10, HSD17B12, HSP90AB1, HSPA1A, HSPA5, HSPA8, HSPA9, HSPB1, HSPD1, HSPH1, IDI1, IGF2BP1, IGF2BP2, IGF2BP3, IKBIP, ILF2, ILF3, IMMT, IMPDH2, IPO4, IPO5, IPO7, IPO8, IPO9, IRS4, IVNS1ABP, JAGN1, JAK1, JUP, KARS1, KCTD17, KCTD2, KCTD5, KDELR1, KEAP1, KHSRP, KIF11, KPNA2, KPNB1, KPRP, LBR, LDHA, LDHB, LETM1, LMAN2, LONP1, LRRC59, LUC7L2, LUC7L3, LYAR, MAGED2, MAGT1, MAP1B, MAP3K7, MARCKSL1, MAT2A, MCM3, MCM5, MCM7, MGST3, MIF, MLEC, MOB2, MPC2, MPDU1, MRPL11, MRPL12, MRPL13, MRPL19, MRPS2, MRPS23, MRPS25, MRPS27, MRPS34, MRTO4, MT-CO2, MTA2, MTCH2, MTDH, MTFP1, MTHFD1, MTHFD1L, MTHFD2, MTREX, MTX1, MYBBP1A, MYL12A, NACA, NAP1L1, NAPA, NCAPG, NCBP1, NCDN, NDUFAF2, NDUFAF4, NDUFB10, NDUFB4, NDUFB9, NDUFS1, NDUFS3, NDUFS7, NDUFS8, NIP7, NIPSNAP1, NME1, NOC4L, NOP56, NOP58, NPEPPS, NPM1, NRAS, NSDHL, NSF, NSUN2, NTPCR, NUCLEOLIN, OAT, PABPC1, PABPC4, PAICS, PANK4, PAXBP1, PCBP1, PCBP2, PCID2, PCNA, PDCD6, PDHB, PDIA6, PELO, PELP1, PFKFB3, PFKL, PFKM, PFKP, PGAM5, PGRMC1, PGRMC2, PHB1, PHB2, PHF6, PHGDH, PIP, PKM, PLS3, POLR2H, POR, PPM1B, PPP2R1A, PPP6C, PRDX1, PRDX2, PRDX6, PRMT1, PRMT5, PRPF19, PRPF31, PRPS1, PRPSAP2, PRXL2A, PSMA4, PSMA7, PSMB5, PSMB6, PSMC1, PSMC2, PSMC3, PSMC4, PSMC5, PSMC6, PSMD11, PSMD12, PSMD13, PSMD2, PSMD3, PSMD4, PSMD6, PSMD7, PSMD8, PSME3, PTBP1, PTGES2, PTS, PUF60, PURA, PWP2, PYCR3, QPCTL, QPRT, RAB10, RAB11B, RAB13, RAB18, RAB1A, RAB1B, RAB2A, RAB5C, RAB6A, RAB7A, RAB8A, RACK1, RAN, RANBP1, RANGAP1, RAP1B, RARS1, RBM39, RBMX, RCC2, RCL1, RDH11, REPIN1, RER1, RFC3, RFC4, RFC5, RHOA, RIOK1, RPF2, RPL10, RPL10A, RPL11, RPL12, RPL13, RPL13A, RPL14, RPL15, RPL17, RPL18, RPL18A, RPL19, RPL21, RPL22, RPL22L1, RPL23, RPL23A, RPL24, RPL26, RPL27, RPL27A, RPL28, RPL29, RPL3, RPL30, RPL31, RPL32, RPL34, RPL35, RPL35A, RPL36, RPL36AL, RPL37A, RPL38, RPL4, RPL5, RPL6, RPL7, RPL7A, RPL7L1, RPL8, RPL9, RPLP0, RPLP2, RPN1, RPN2, RPS10, RPS11, RPS13, RPS14, RPS15, RPS15A, RPS16, RPS17, RPS18, RPS19, RPS2, RPS20, RPS23, RPS24, RPS25, RPS26, RPS27, RPS27A, RPS29, RPS3, RPS3A, RPS4X, RPS5, RPS6, RPS7, RPS8, RPS9, RPSA, RSL1D1, RTRAF, RUVBL1, RUVBL2, SACM1L, SAR1A, SCAMP3, SCFD1, SCYL2, SDHB, SEC11A, SEC61A1, SERPINH1, SF3B4, SF3B6, SFXN1, SLC16A1, SLC1A5, SLC25A1, SLC25A10, SLC25A11, SLC25A13, SLC25A17, SLC25A20, SLC25A22, SLC25A24, SLC25A3, SLC25A4, SLC25A5, SLC25A6, SLC27A4, SLC3A2, SLX9, SMCHD1, SMN1, SNRPA, SNRPA1, SNRPD1, SNRPD2, SNRPD3, SNRPE, SNRPN, SNW1, SPCS2, SPCS3, SPIN1, SPINDOC, SPRR1A, SRM, SRP14, SRP68, SRP72, SRPRA, SRPRB, SRSF1, SRSF2, SRSF3, SRSF5, SRSF6, SRSF7, SRSF9, SSB, SSR4, STK38, STOML2, STT3A, STX12, STXBP3, SUN2, SURF4, SYNCRIP, SYNE1, TAB1, TBC1D15, TBL2, TCP1, TECR, TFIP11, TFRC, THEM6, THOC3, TIMM23, TIMM44, TIMM50, TMCO1, TMED10, TMED2, TMED9, TMEM205, TMEM33, TMEM65, TMPO, TMX1, TNPO1, TOMM22, TOMM40, TOMM70, TOR1AIP1, TPD52L2, TRAP1, TRIM21, TRIP13, TRMT10C, TUBA1A, TUBA1B, TUBB, TUBB4A, TUBB4B, TUBGCP2, TUFM, TXN, TXNDC12, U2AF1, U2AF2, UBE3C, UCK2, UPF3B, UQCRC1, UQCRC2, UTP18, VAMP3, VAMP7, VAPA, VAPB, VAT1, VDAC1, VDAC2, VDAC3, WDR36, WDR5, WDR77, XPO1, XPO6, XPOT, XRCC5, XRCC6, YBX1, YTHDF2, YWHAE, YWHAG, YWHAQ, YWHAZ, ZC3HAV1, ZCCHC3, ZMPSTE24

Column: mmc2.xlsx-Table_S1-7-Unnamed_2
Genes (680): AASDHPPT, ABCB7, ABCD3, ABCE1, ABT1, ACAD9, ACADM, ACTG1, ACTR1A, AFG2B, AHSA1, AIFM1, AIMP2, ALB, ALDH5A1, ANKRD28, ANXA1, ANXA2, AP3S1, APMAP, APOBEC3C, APRT, ARCN1, ARF1, ARF4, ARG1, ARL1, ARL6IP4, ARL8B, ATAD3A, ATP1A1, ATP1B3, ATP2A2, ATP5F1A, ATP5F1B, ATP5F1C, ATP5ME, ATP5MF, ATP5MG, ATP5MK, ATP5PB, ATP5PD, ATP5PO, ATP6V1A, ATXN10, BAG6, BAX, BCAP31, BRIX1, C3, CAD, CALML3, CALML5, CAMSAP3, CAND1, CAPNS1, CASP14, CBR1, CCAR2, CCDC47, CCT2, CCT3, CCT4, CCT5, CCT6A, CCT7, CCT8, CD81, CD9, CDC23, CDC42, CDIPT, CDK1, CDK4, CDKAL1, CENPV, CFAP20, CFL1, CHCHD3, CHD4, CHLSN, CHTOP, CISD2, CKAP4, CKAP5, CLCC1, CLNS1A, CLPX, CLTC, CMBL, CMTM6, CNOT1, CNOT9, CNP, COA3, COPA, COPB1, COPB2, COPG1, COX4I1, COX5A, COX7A2, COXFA4, CPT2, CSE1L, CSTB, CTBP1, CTSD, CYB5B, CYB5R3, CYC1, DAD1, DBI, DCAKD, DCD, DDB1, DDOST, DDX17, DDX21, DDX28, DDX3X, DDX41, DDX46, DDX5, DDX50, DERL1, DHCR7, DHX15, DHX30, DHX36, DHX8, DHX9, DKC1, DNAJA1, DNAJA3, DNAJC10, DNAJC11, DNAJC13, DNAJC19, DNAJC7, DOCK4, DPM1, DRG1, DSC1, DSG1, DSP, DYNC1H1, EBNA1BP2, EBP, ECPAS, EEF1D, EEF1G, EEF2, EFTUD2, EHD4, EIF2S1, EIF3D, EIF3E, EIF3F, EIF3H, EIF3I, EIF3K, EIF3L, EIF4A1, EIF4A3, EIF4B, ELAVL1, ELAVL2, ELMOD2, ELP1, EMC1, EMC3, EMC6, EMC7, EMD, ENO1, EPHX1, EPPK1, EPRS1, ERLIN2, ESYT1, EXOSC1, EXOSC10, EXOSC2, EXOSC4, EXOSC6, EXOSC8, EXOSC9, FABP5, FAM120A, FANCI, FARSA, FASN, FAU, FBL, FLG, FLG2, FLNA, FUS, G3BP1, GADD45GIP1, GAPDH, GCDH, GCN1, GEMIN4, GLYR1, GM2A, GNL3, GPX8, GSTP1, GTF3C1, GTF3C3, GTF3C5, H1-3, H2AC7, H2BC11, H2BC5, H3-3A, H4C1, HACD2, HAX1, HDAC1, HERC2, HNRNPA0, HNRNPA1, HNRNPA2B1, HNRNPA3, HNRNPAB, HNRNPC, HNRNPD, HNRNPF, HNRNPH1, HNRNPK, HNRNPL, HNRNPM, HNRNPR, HNRNPU, HPRT1, HRNR, HSD17B10, HSD17B12, HSP90AB1, HSP90B1, HSPA1A, HSPA5, HSPA8, HSPA9, HSPB1, HSPD1, HSPH1, IARS1, IDH2, IGF2BP1, IGF2BP2, IGF2BP3, IKBIP, IL36G, ILF2, ILF3, IMMT, IPO4, IPO5, IPO7, IPO8, IRS4, JAGN1, JAK1, JUP, KARS1, KCTD17, KCTD2, KCTD5, KDELR1, KDELR2, KEAP1, KHDRBS1, KHSRP, KIF11, KIF5B, KPNA2, KPNB1, KPRP, LARP1, LBR, LCN2, LDHA, LDHB, LETM1, LGALS7, LMAN2, LRPPRC, LRRC59, LUC7L2, LUC7L3, LYAR, MAGED2, MAGOHB, MAGT1, MAIP1, MAP1B, MAP3K7, MARCKSL1, MAT2A, MATR3, MCM3, MCM5, MCM7, MDN1, MGST3, MIF, MOB2, MOV10, MPC2, MRPL11, MRPS23, MRPS25, MRPS27, MRPS28, MRPS34, MRTO4, MT-CO2, MTCH2, MTFP1, MTHFD1, MTHFD1L, MTREX, MYBBP1A, MYCBP2, MYH10, MYH9, MYL12A, MYL6, NAPA, NDUFA13, NDUFA9, NDUFAF4, NDUFB10, NDUFS1, NDUFS3, NDUFS8, NNT, NOC4L, NOMO1, NOP2, NOP58, NPEPPS, NPM1, NSF, NSUN2, NTPCR, NUCLEOLIN, NUMA1, NUP205, OAT, OBI1, ODR4, PABPC1, PABPC4, PAICS, PAM16, PAXBP1, PCBP1, PCBP2, PCNA, PDCD11, PDCD6, PDIA6, PFKP, PGAM5, PGK1, PGRMC1, PGRMC2, PHB1, PHB2, PHGDH, PKM, POLD1, POLR1C, POLR2B, POLR3A, PPIA, PPIB, PPM1B, PPP2R1A, PPP6C, PRAF2, PRDX1, PRDX2, PRDX6, PRKDC, PRMT5, PRPF31, PRPF8, PRPS1, PRXL2A, PSMA4, PSMA7, PSMB5, PSMB6, PSMC1, PSMC2, PSMC3, PSMC4, PSMC5, PSMC6, PSMD1, PSMD11, PSMD13, PSMD2, PSMD3, PSMD7, PSMD8, PSME3, PTS, PUF60, PURB, PYCR2, PYCR3, QPRT, RAB10, RAB11B, RAB13, RAB18, RAB1A, RAB1B, RAB2A, RAB3GAP2, RAB5C, RAB6A, RAB7A, RAB8A, RAB8B, RAB9A, RAC3, RACK1, RANBP1, RANGAP1, RAP1B, RARS1, RBM10, RBM25, RBM39, RBM4, RBMX, RCC2, RDH11, RER1, RFC3, RFC4, RFC5, RHOA, RIF1, RIOK1, RPL10, RPL10A, RPL11, RPL12, RPL13, RPL13A, RPL14, RPL15, RPL17, RPL18, RPL18A, RPL21, RPL22, RPL23, RPL23A, RPL24, RPL26, RPL27, RPL27A, RPL28, RPL29, RPL3, RPL30, RPL31, RPL32, RPL34, RPL35, RPL35A, RPL36, RPL36AL, RPL37A, RPL38, RPL4, RPL5, RPL6, RPL7, RPL7A, RPL8, RPL9, RPLP0, RPLP2, RPN1, RPN2, RPP30, RPS10, RPS11, RPS12, RPS13, RPS14, RPS15, RPS15A, RPS16, RPS17, RPS18, RPS19, RPS2, RPS20, RPS23, RPS24, RPS25, RPS26, RPS27, RPS27A, RPS28, RPS29, RPS3, RPS3A, RPS4X, RPS5, RPS6, RPS7, RPS8, RPS9, RPSA, RRP12, RSL1D1, RTCB, RTN3, RTRAF, S100A11, S100A8, S100A9, SAP18, SAR1A, SART1, SBSN, SCAMP3, SCYL2, SEC11A, SEC61A1, SEC61B, SERBP1, SERPINB12, SERPINB3, SERPINH1, SF3B1, SF3B2, SF3B3, SF3B6, SFN, SFXN1, SLC1A5, SLC25A1, SLC25A10, SLC25A11, SLC25A13, SLC25A17, SLC25A22, SLC25A24, SLC25A3, SLC25A5, SLC25A6, SLC27A4, SLC3A2, SMC2, SMC4, SMCHD1, SNRNP200, SNRNP70, SNRPD1, SNRPD2, SNRPD3, SNRPE, SNRPF, SNW1, SPCS2, SPCS3, SPIN1, SPINDOC, SPRR1A, SRP14, SRP9, SRPRB, SRRM2, SRSF1, SRSF2, SRSF3, SRSF5, SRSF6, SRSF7, SRSF9, SSBP1, SSR4, STK38, STK38L, STOML2, STT3A, STXBP3, SUB1, SUN2, SURF4, SYNCRIP, SYNE2, TAB1, TARDBP, TCP1, TECR, TFB1M, TFIP11, TFRC, TGM3, TIMM23, TIMM44, TIMM50, TLN1, TMED10, TMED2, TMED9, TMEM126A, TMEM33, TMX1, TNPO1, TOMM20, TOMM22, TOMM40, TOP2A, TPI1, TRAP1, TRIM21, TRIM28, TRIP13, TRMT10C, TTC28, TUBA1A, TUBA1B, TUBB, TUBB2B, TUBB4B, TUFM, TXN, TXNDC12, TXNDC5, TYMP, U2AF1, U2AF2, U2SURP, UBA1, UBR5, UCK2, UPF1, UPF3B, UQCRC1, UQCRC2, UTP18, VAMP3, VAMP7, VAPB, VAT1, VDAC1, VDAC2, VDAC3, VMA21, WDR77, XPO1, XRCC5, XRCC6, XRN2, YBX1, YTHDC2, YTHDF2, YWHAE, YWHAG, YWHAQ, YWHAZ, ZC3HAV1, ZMPSTE24, ZNG1A
